Source: Rummagene, which extracts columns of genes from supplementary tables. Genes are given as human symbols even where the study used another organism, and not in the table's order.

Genes (7): SELL, CD4, CD8A, PTPRC, NCAM1, CD14, CD19
Column: 10875_2021_1205_MOESM1_ESM.docx-0-Specificity
Caption: Whole blood samples were transferred into BD Trucount™ tubes and extracellularly stained (Tab.**S1**)  Supplementary file1 (DOCX 2.11 MB)

Paper: PMC9015970
